Source: Rummagene, which extracts columns of genes from supplementary tables. Genes are given as human symbols even where the study used another organism, and not in the table's order.

Genes (1958): AAMP, AARS2, AASDHPPT, AATF, ABCF1, ABI1, ABT1, ACD, ACLY, ACO2, ACOX1, ACSL3, ACSL4, ACTB, ACTG1, ACTR10, ACTR1A, ACTR3, ADAM11, ADAMTS10, ADAR, ADAT2, ADAT3, ADNP, ADRM1, ADSL, ADSS2, AFDN, AGPAT1, AHCY, AHCYL1, AHR, AIFM1, AJUBA, AK2, AK6, AKIRIN2, AKT1, AKT2, ALAD, ALAS1, ALDH18A1, ALG1, ALG12, ALG3, ALG5, ALG6, ALG8, ALG9, ALYREF, AMBRA1, AMD1, ANAPC15, ANKH, ANKHD1, ANKRD11, ANKRD17, ANKRD36B, ANKRD49, ANLN, ANXA8L1, AP1M1, AP2M1, AP2S1, APC, APEX2, ARF1, ARF4, ARF6, ARFRP1, ARGLU1, ARHGAP11A, ARHGAP29, ARHGAP45, ARHGAP5, ARHGEF7, ARID2, ARMC5, ARNT, ARPC2, ARPC3, ARPC4, ASCL1, ASF1A, ASF1B, ASH1L, ASH2L, ATAD3B, ATF7IP, ATG2A, ATG4B, ATIC, ATL2, ATM, ATP1A1, ATP1B3, ATP2B1, ATP2C1, ATP5F1A, ATP5F1B, ATP5F1C, ATP5F1D, ATP5F1E, ATP5ME, ATP5MF, ATP5MG, ATP5PB, ATP5PD, ATP5PF, ATP5PO, ATP6V0A2, ATP6V0D1, ATP6V0E1, ATP6V1C1, ATP6V1D, ATP6V1H, ATRIP, ATRN, ATRX, ATXN10, ATXN2L, AUNIP, AUP1, AXIN1, AZIN1, B3GALT6, B3GAT3, B3GNT2, B3GNT5, BAG6, BAMBI, BBS1, BCAR1, BCAS2, BCCIP, BCL10, BCL11B, BCL2, BCL2L1, BCL2L2, BCL6, BCL9L, BCS1L, BDP1, BECN1, BET1, BICDL2, BIRC2, BIRC6, BLM, BLTP2, BNIP1, BPTF, BRAF, BRAP, BRAT1, BRCA1, BRCA2, BRD2, BRD7, BRD9, BRIP1, BRK1, BRPF1, BTAF1, BTF3, BUD13, C17orf58, C18orf21, C19orf25, C19orf53, C1D, C1orf74, C22orf23, C3orf38, C8orf76, CAB39, CAD, CALM1, CALM2, CALML6, CALR, CAND1, CAP1, CAPRIN1, CARM1, CARNS1, CASC3, CBFB, CCAR1, CCDC107, CCDC12, CCDC142, CCDC174, CCDC22, CCDC51, CCDC6, CCDC77, CCDC86, CCM2, CCNB1, CCNC, CCND1, CCND2, CCND3, CCNE1, CCNK, CCNL1, CCNT1, CCNT2, CCP110, CD151, CD19, CD2BP2, CD79B, CDAN1, CDC25B, CDC26, CDC37L1, CDC40, CDC42, CDC50A, CDCA3, CDCA5, CDH2, CDIN1, CDIPT, CDK13, CDK2, CDK2AP2, CDK4, CDK6, CDK8, CDS2, CDX2, CEBPA, CEBPB, CELF1, CENPA, CENPB, CENPE, CENPF, CENPH, CENPI, CENPO, CENPP, CENPS, CENPT, CENPU, CEP120, CEP135, CEP152, CEP192, CEP295, CEP350, CEP43, CEP55, CEP97, CEPT1, CERS2, CERT1, CFAP20, CFAP410, CFDP1, CFL1, CFLAR, CHAMP1, CHCHD3, CHD1, CHD8, CHKA, CHMP3, CHMP4B, CHMP5, CHMP7, CHORDC1, CHTF8, CHUK, CIART, CIC, CIP2A, CIRSR, CIT, CITED2, CKAP2L, CKS1B, CLASRP, CLPB, CLSPN, CMIP, CMPK1, CNEP1R1, CNOT1, CNOT10, CNOT11, CNOT7, CNOT9, CNPY2, COA5, COASY, COG1, COG3, COG4, COG7, COG8, COMMD2, COMMD3, COMMD8, COP1, COPE, COPG1, COPS7A, COQ4, CORO1A, COX10, COX14, COX4I1, COX5B, COX6A1, COX6B1, COX6C, COX7B, CPAP, CPD, CPNE5, CPOX, CPT1A, CRB3, CREB1, CRK, CRKL, CRLS1, CRTC2, CRTC3, CSDE1, CSH2, CSNK1A1, CSNK2A1, CSTF2, CTAGE15, CTC1, CTDNEP1, CTNNA1, CTNNB1, CTNNBIP1, CTNNBL1, CTNND1, CTPS1, CTR9, CTSK, CTTN, CTU2, CUL2, CUL4B, CWC25, CWF19L2, CXXC1, CYB561A3, CYB5B, CYB5R4, CYC1, DACH1, DAP3, DARS2, DAXX, DBF4, DCLRE1B, DCPS, DCTN2, DCTN4, DDI2, DDRGK1, DDX19A, DDX20, DDX21, DDX27, DDX28, DDX31, DDX39B, DDX3X, DDX46, DDX5, DDX52, DDX59, DENND4A, DENND4C, DERL1, DERL2, DET1, DGCR8, DGKD, DHFR, DHFR2, DHODH, DHRSX, DHX16, DHX29, DHX35, DHX38, DHX9, DIAPH3, DICER1, DIDO1, DIMT1, DIP2B, DLD, DLG5, DLST, DMAC1, DMXL1, DNAAF10, DNAJA3, DNAJB11, DNAJC11, DNAJC13, DNAJC19, DNAJC21, DNAJC9, DND1, DNM1L, DNM2, DNTTIP2, DOCK5, DOCK7, DOHH, DOLPP1, DPF2, DPH5, DPH6, DPM1, DPM2, DPM3, DPP9, DPY30, DR1, DRAM2, DRAP1, DROSHA, DSCC1, DSN1, DUSP10, DUSP22, DUSP4, DYNC1LI1, DYNC1LI2, DYNLL1, DYNLT1, DYRK1A, E2F3, E4F1, EAF1, EARS2, EBF1, ECSIT, EDF1, EEFSEC, EEIG2, EFL1, EFR3A, EGFR, EGLN1, EIF1, EIF1AX, EIF2B5, EIF2S2, EIF3F, EIF3H, EIF3J, EIF4B, EIF4E2, EIF4G1, EIF4G2, EIF5A, EIPR1, ELAC2, ELAVL1, ELL, ELMO2, ELOA, ELOC, ELOVL1, ELP2, ELP4, EMC1, EMC2, EMC3, EMC4, EMC6, EMC7, ENO1, ENY2, EP300, EPC2, EPS15L1, ERAL1, ERBB2, ERBB3, ERCC3, ERCC4, ERCC6L, ERP44, ESCO2, ESR1, ETV5, ETV6, EXO1, EXOC1, EXOC2, EXOC3, EXOC4, EXOC5, EXOC8, EXOSC1, EXOSC3, EXT1, EXT2, EXTL3, EZH2, FAAP24, FAF2, FAM117B, FAM32A, FAM50A, FANCF, FANCG, FANCI, FANCL, FANCM, FAR1, FARS2, FASN, FASTKD5, FBXL12, FBXO11, FBXO42, FBXO7, FBXW11, FCHO2, FDFT1, FDPS, FDX2, FDXR, FECH, FEN1, FERMT1, FERMT2, FGFR1, FH, FIBP, FIG4, FIP1L1, FIS1, FKBPL, FLCN, FLI1, FLII, FLT3, FLT3LG, FLVCR1, FNDC3B, FNIP1, FNTA, FOSL1, FOSL2, FOXA1, FOXA2, FOXC2, FOXF1, FOXK1, FPGS, FSAF1, FTSJ3, FUBP1, FURIN, FUS, FXN, G6PD, GAB1, GAB2, GABARAP, GABPB1, GADD45GIP1, GAK, GAL, GALE, GANAB, GAPVD1, GAR1, GART, GATA3, GATAD1, GATAD2A, GATB, GATC, GCLC, GDI2, GEMIN4, GEMIN7, GEMIN8, GET1, GET3, GET4, GFER, GFI1, GFI1B, GFM1, GFPT1, GGNBP2, GGT1, GIGYF2, GJC1, GLCE, GLE1, GLI1, GLMN, GLRX3, GLS, GMNN, GMPPB, GMPS, GNB1, GNB1L, GNB2, GNG5, GNL1, GNPNAT1, GOLGA6A, GOLT1B, GPATCH1, GPATCH8, GPI, GPR61, GPS2, GPX4, GPX8, GRB2, GRHL2, GRK2, GRSF1, GSE1, GSTM4, GSTP1, GTF2A1, GTF2F1, GTF2F2, GTF2H1, GTF2H2, GTF2H2C, GTF2H3, GTF2H5, GTF3C4, GTF3C5, GTF3C6, GTPBP10, GTPBP8, GTSE1, H1-4, H2AC13, H2AC14, H2AZ1, H2BC14, H2BC15, H3-3B, H3C11, H3C2, H4C1, HAND2, HAPLN2, HAPSTR1, HARS2, HAUS2, HAUS3, HAUS4, HAUS8, HBS1L, HCFC1R1, HDAC2, HDAC7, HEATR3, HECTD1, HEMK2, HERPUD1, HES1, HEXIM1, HGS, HHEX, HIF1AN, HIKESHI, HJV, HMBS, HMGA2, HMGCR, HMGCS1, HMGXB3, HNF1A, HNF1B, HNRNPA0, HNRNPD, HNRNPL, HNRNPM, HS2ST1, HSCB, HSD17B10, HSD17B12, HSD17B4, HSF1, HSP90B1, HSPA13, HSPA14, HSPA8, HTR7, HTRA2, HTT, HUS1, HYCC2, IARS2, ICE1, ICE2, ID2, IDH3A, IER3IP1, IGF1R, IGF2BP1, IGHMBP2, IHO1, IKBKB, IKBKG, IKZF1, IKZF3, ILK, IMPDH2, ING3, INO80B, INPP5K, INS, INTS10, INTS12, INTS2, INTS6, INTS8, IPO4, IPO5, IPO9, IPPK, IQGAP1, IREB2, IRF2, IRF2BP2, IRF4, IRF8, IRS1, IRS2, IRS4, ISCA2, ISG15, ISG20L2, ISL1, IST1, ITGA3, ITGAV, ITGB1, ITGB3, ITGB5, ITPA, ITPK1, ITSN2, IWS1, JTB, JUN, JUNB, KANSL2, KAT14, KAT6A, KATNA1, KATNB1, KBTBD2, KCMF1, KCNK5, KCTD10, KDM5C, KDM8, KDSR, KEAP1, KHDRBS1, KIDINS220, KIF15, KIF18A, KIF18B, KIF20B, KIF22, KIF2C, KLF16, KLF5, KLF6, KMT2A, KMT2C, KMT2D, KNL1, KNTC1, KPNA2, KRAS, KRT18, LAMTOR1, LAMTOR3, LAMTOR4, LARP1, LARS2, LASP1, LATS2, LCMT1, LCN6, LCN8, LDB1, LDLR, LDLRAP1, LEMD2, LENG1, LENG8, LIAS, LIG3, LIG4, LIMS1, LIN28B, LIN54, LIPT1, LMNA, LMO2, LPA, LPAR1, LRP8, LRPPRC, LRRC37A2, LSM5, LTN1, LTV1, LYL1, MAD2L1, MAD2L1BP, MAEA, MAFF, MAGOH, MAML1, MAN1A2, MANF, MAP2K1, MAP2K2, MAP3K7, MAPK1, MAPK14, MAPKAP1, MAPRE1, MARK2, MAST2, MAT2A, MAU2, MAX, MBD2, MBD3, MBD6, MBNL1, MBTD1, MBTPS1, MBTPS2, MCL1, MCM10, MCMBP, MCPH1, MCRS1, MCTS1, MDC1, MDM2, MDM4, MECOM, MECR, MED1, MED10, MED12, MED13, MED13L, MED14, MED15, MED16, MED18, MED19, MED20, MED21, MED23, MED24, MED25, MED27, MED28, MED31, MED7, MED9, MEF2B, MEF2C, MEF2D, MEN1, MEPCE, MET, METAP1, METAP2, METTL1, METTL14, METTL17, METTL23, METTL3, MFN2, MGAT2, MGRN1, MIB1, MICOS10, MIMS1, MIOS, MIPEP, MIS12, MITF, MKLN1, MLLT1, MLST8, MMGT1, MNT, MOB4, MON2, MPDU1, MPHOSPH8, MPI, MPPE1, MPRIP, MRE11, MRM2, MRM3, MRPL12, MRPL13, MRPL14, MRPL15, MRPL16, MRPL17, MRPL18, MRPL20, MRPL23, MRPL24, MRPL28, MRPL3, MRPL30, MRPL32, MRPL33, MRPL34, MRPL37, MRPL38, MRPL39, MRPL4, MRPL40, MRPL44, MRPL47, MRPL48, MRPL49, MRPL51, MRPL52, MRPL53, MRPL54, MRPL55, MRPL57, MRPL58, MRPL9, MRPS10, MRPS11, MRPS12, MRPS14, MRPS17, MRPS18B, MRPS18C, MRPS2, MRPS23, MRPS24, MRPS25, MRPS27, MRPS28, MRPS30, MRPS31, MRPS35, MRPS5, MRPS6, MRPS7, MSI2, MSL1, MSL3, MSN, MSTO1, MTA2, MTERF3, MTERF4, MTF1, MTFMT, MTG1, MTG2, MTHFD1, MTMR6, MTMR9, MTPAP, MTSS1, MTX2, MVD, MVK, MYB, MYBBP1A, MYBL2, MYBPC3, MYCN, MYEOV, MYH9, MYL12A, MYO10, MYO1H, MYO9B, MYOD1, MYRF, MYT1, MZT1, MZT2A, NAA20, NAA25, NAA35, NAA40, NABP2, NAF1, NAMPT, NAPA, NAPG, NARS2, NAV2, NBAS, NBEAL1, NBN, NCAPD3, NCAPG2, NCAPH2, NCDN, NCKAP1, NCKAP1L, NCLN, NCOA4, NCOA5, NCOA6, NDC1, NDE1, NDUFA1, NDUFA10, NDUFA11, NDUFA2, NDUFA3, NDUFA6, NDUFA8, NDUFAB1, NDUFAF1, NDUFAF3, NDUFAF4, NDUFAF5, NDUFB10, NDUFB11, NDUFB2, NDUFB3, NDUFB4, NDUFB5, NDUFB6, NDUFB7, NDUFB8, NDUFB9, NDUFC1, NDUFC2, NDUFS1, NDUFS2, NDUFS5, NDUFS8, NDUFV1, NDUFV2, NEDD9, NEK1, NELFA, NEUROD1, NF2, NFE2L2, NFIB, NFKB1, NFKB2, NGDN, NGLY1, NHLRC2, NIBAN2, NIPBL, NKAPD1, NME6, NMNAT1, NMT1, NOC2L, NOL7, NOL8, NOLC1, NOM1, NONO, NOP9, NOPCHAP1, NOSIP, NPAS4, NPAT, NPC1, NPM1, NPRL2, NR2C2AP, NRBP1, NRDC, NRP2, NSFL1C, NSL1, NSMCE1, NSMCE2, NSMCE3, NSMCE4A, NSRP1, NSUN4, NSUN5, NUBP1, NUCLEOLIN, NUDCD3, NUDT8, NUMA1, NUP107, NUP153, NUP155, NUP160, NUP42, NUP50, NUP58, NXT1, OGA, OGDH, OR2T2, OR2T33, OR4M2, OR5AU1, ORC1, ORC2, ORC4, ORC5, OS9, OSBP, OSBPL9, OST4, OSTC, OXSM, OXSR1, P2RX2, P2RY6, PABIR1, PABPC1, PACS1, PAICS, PAK2, PAK4, PANK3, PAPOLA, PAPSS1, PAQR4, PARD3, PARD6B, PARN, PAX3, PAX5, PAX8, PBRM1, PC, PCGF3, PCM1, PCNT, PCNX3, PCYT1A, PDCD5, PDCD6, PDCD6IP, PDCL, PDCL3, PDE12, PDE4DIP, PDGFRA, PDGFRB, PDS5A, PDS5B, PDXK, PEA15, PEDS1, PELO, PET117, PEX10, PEX12, PEX13, PEX19, PEX26, PEX6, PFAS, PFDN1, PFDN4, PFDN5, PFN1, PGAM1, PGCKA1, PGD, PGM3, PHACTR4, PHF2, PHF23, PHIP, PHOX2A, PI4KB, PIAS4, PICALM, PIGH, PIGW, PIK3C3, PIK3CA, PIK3CB, PIK3CD, PIK3R1, PIK3R2, PILRA, PIM2, PINX1, PITRM1, PKD1, PKM, PKMYT1, PKN2, PKNOX1, PMM2, PMVK, PNKP, PNPT1, POLD4, POLE4, POLR1E, POLR1G, POLR1H, POLR3D, POLRMT, POMP, POP1, POP4, POP7, POT1, POU2AF1, PPA1, PPA2, PPARG, PPAT, PPCDC, PPCS, PPIAL4A, PPIE, PPIH, PPIL1, PPIL2, PPIP5K2, PPM1D, PPM1G, PPM1J, PPME1, PPP1CA, PPP1CB, PPP1CC, PPP1R12A, PPP1R15B, PPP1R7, PPP2CA, PPP2R1A, PPP2R2A, PPP2R3C, PPP2R5C, PPP4R2, PPP6C, PPP6R3, PQBP1, PRAMEF20, PRDM1, PRDM10, PRDX1, PRELID3B, PREX1, PRKAR1A, PRKCI, PRKRA, PRKRIP1, PRORP, PRP4K, PRPF18, PRPF39, PRPS1, PRR12, PRRC2C, PRUNE1, PSMB1, PSMB5, PSMB7, PSMC1, PSMC4, PSME3, PSMG1, PSMG2, PSTK, PTAR1, PTBP1, PTCD1, PTCD3, PTDSS1, PTGES3, PTK2, PTMA, PTP4A1, PTP4A2, PTPA, PTPMT1, PTPN1, PTPN11, PTPN23, PWP1, PXN, PYM1, PYROXD1, QKI, QRICH1, QRSL1, RAB10, RAB13, RAB1A, RAB21, RAB35, RAB6A, RAB7A, RABGEF1, RABIF, RAC1, RAD1, RAD23B, RAD50, RAD51, RAD51B, RAD9A, RAF1, RANBP3, RANBP9, RAPGEF1, RAPGEF6, RAPGEFL1, RAPH1, RARG, RARS2, RASGRP2, RB1CC1, RBBP7, RBBP8, RBFA, RBFOX2, RBIS, RBM10, RBM15, RBM18, RBM27, RBM33, RBM34, RBM38, RBM4, RBM42, RBM47, RBM4B, RBM5, RBMX, RBPJ, RBSN, RBX1, RC3H1, RCL1, RCOR1, RDM1, RELA, RELB, RER1, REST, REV3L, REXO1, REXO2, RFC1, RFC4, RFK, RGP1, RHEB, RHOA, RHOC, RHOQ, RHPN1, RIC1, RIC8A, RICTOR, RIMBP3, RING1, RINT1, RMI1, RMI2, RMND1, RMND5A, RNASEH2A, RNASEH2B, RNASEH2C, RNF139, RNF146, RNF168, RNF20, RNF25, RNF31, RNF4, RNF8, ROCK1, RPAP3, RPF1, RPIA, RPL22, RPL22L1, RPL28, RPL30, RPL35A, RPL36A, RPL36AL, RPL39, RPN2, RPP25L, RPP38, RPRD1B, RPRD2, RPS19BP1, RPS21, RPS5, RPS6KA1, RPS6KA3, RPUSD4, RRAGA, RRAGC, RREB1, RRP1, RRP7A, RRP9, RSU1, RTEL1, RTF2, RTL8B, RTRAF, RTTN, RUNX1, RXRA, S100A2, SACK1H, SAFB, SAMD4B, SAMM50, SAR1A, SARS2, SATB2, SBNO2, SCAF8, SCAP, SCD, SCNM1, SCO1, SCO2, SDAD1, SDC1, SDHA, SDHB, SDHC, SEC16A, SEC23B, SEC23IP, SEC61B, SEC61G, SEC62, SEC63, SECISBP2, SEPHS2, SEPSECS, SETD1A, SETD1B, SETD5, SETDB1, SF3B6, SFSWAP, SGCA, SGF29, SGO1, SGO2, SH3GL1, SHOC2, SIN3A, SINHCAF, SIPA1, SIVA1, SKA1, SKA3, SKIC2, SKIC3, SKP2, SLBP, SLC16A1, SLC16A3, SLC19A1, SLC20A1, SLC25A1, SLC25A19, SLC25A26, SLC25A28, SLC25A3, SLC25A37, SLC25A46, SLC2A1, SLC30A9, SLC33A1, SLC35A3, SLC35B1, SLC35B2, SLC38A2, SLC39A1, SLC3A2, SLC4A7, SLC5A3, SLC7A1, SLC7A5, SLF1, SLTM, SMAD7, SMARCA2, SMARCA4, SMARCA5, SMARCAL1, SMARCB1, SMARCD1, SMARCD2, SMARCE1, SMC5, SMC6, SMCHD1, SMG7, SMPD4, SNAI2, SNAP23, SNRNP40, SNRNP48, SNRPA, SNRPB2, SNUPN, SNX17, SOCS3, SOD2, SOS1, SOX10, SOX2, SOX5, SOX9, SP1, SPATA31A6, SPDEF, SPI1, SPICE1, SPINT2, SPRR2G, SPRTN, SPTLC2, SPTSSA, SQLE, SQSTM1, SRC, SRCAP, SRD5A3, SREBF1, SREK1, SRF, SRFBP1, SRM, SRP19, SRP9, SRPK1, SRPRA, SRPRB, SRRM2, SRRT, SRSF4, SSB, SSH2, SSR2, STAG1, STAG2, STAMBP, STAT3, STAT5B, STEAP3, STEEP1, STIL, STK11, STMN1, STN1, STRAP, STRIP1, STT3A, STT3B, STUB1, STX18, STX4, STXBP3, SUB1, SUCLA2, SUCLG1, SUCO, SUDS3, SUGP1, SUGT1, SULT2B1, SUMO2, SUPT20H, SUPT3H, SUPT4H1, SUPT7L, SURF4, SURF6, SYK, SYT12, SYVN1, TACC3, TADA1, TADA2B, TAF1, TAF10, TAF1A, TAF1B, TAF1D, TAF2, TAF3, TAF4, TAF5L, TAF6L, TAF8, TAF9B, TAPT1, TASOR2, TBC1D10B, TBCA, TBCE, TBL1XR1, TBP, TBX10, TBX2, TBX3, TCF12, TCF3, TCF7L2, TCOF1, TDP2, TEAD1, TEAD3, TECR, TEDC1, TEDC2, TEN1, TERF1, TESMIN, TEX10, TFAP2A, TFAP2B, TFAP2C, TFAP4, TFB2M, TFDP1, TFIP11, TFRC, TGFBRAP1, TGIF1, TGS1, THAP1, THAP11, THAP12, THAP3, THG1L, THOC5, THOC6, TIAL1, TIMM17A, TIMM22, TIMM23, TIMM29, TIMM9, TIMMDC1, TIPARP, TIPIN, TKT, TLK2, TLN1, TM2D2, TM9SF3, TMED10, TMED2, TMEM147, TMEM161B, TMEM165, TMEM167A, TMEM242, TMEM278, TMEM41B, TMEM52, TMEM82, TMX2, TNFAIP3, TNFRSF12A, TNPO1, TNRC18, TNS3, TOE1, TOMM70, TOP1, TOP1MT, TOPBP1, TP53, TP53BP1, TP53BP2, TP53RK, TP63, TPI1, TPK1, TPRKB, TRA2B, TRABD, TRAF2, TRAF7, TRAPPC13, TRAPPC2L, TRIM33, TRIM37, TRIO, TRIP13, TRIR, TRIT1, TRMT10C, TRMT5, TRMT6, TRMT61A, TRNAU1AP, TRPM7, TRPS1, TSC1, TSC2, TSEN2, TSEN34, TSG101, TSLIG1, TSLIG2, TSLIG3B, TSPAN31, TSR3, TTC4, TTC7A, TTF1, TTF2, TTI2, TTK, TUBA1B, TUBA1C, TUBB2A, TUBB4B, TUBD1, TUBE1, TUBGCP6, TWNK, TXNDC17, TXNRD1, TYMS, UAP1, UBA5, UBA52, UBA6, UBALD1, UBALD2, UBAP1, UBC, UBE2C, UBE2D3, UBE2G2, UBE2H, UBE2J1, UBE2K, UBE2L3, UBE2N, UBE2O, UBE2Q1, UBE2S, UBE2T, UBE2Z, UBE3A, UBIAD1, UBQLN1, UBR4, UFC1, UFL1, UFM1, UFSP2, UGCG, UMPS, UNC50, UPK1A, UQCR10, UQCRB, UQCRC1, UQCRC2, UQCRFS1, URB2, UROD, UROS, USE1, USP1, USP14, USP37, USP38, USP39, USP7, USP8, USP9X, UTP11, UTP14A, UTP18, UTP23, UTP25, UVRAG, UXS1, VAC14, VAPA, VARS2, VBP1, VCF2, VCL, VCPIP1, VDAC1, VEZT, VHL, VIRMA, VMA21, VMA22, VMP1, VPS16, VPS18, VPS26A, VPS33A, VPS36, VPS37A, VPS39, VPS45, VPS4A, VPS4B, VPS50, VPS52, VPS53, VPS54, VPS8, VRK1, WAC, WAPL, WARS2, WASF2, WASHC3, WASHC4, WASHC5, WASL, WDR1, WDR24, WDR25, WDR26, WDR33, WDR4, WDR44, WDR46, WDR48, WDR59, WDR62, WDR7, WDR70, WDR73, WDR83, WDR89, WNK1, WRN, WSB1, WSB2, WTAP, WWTR1, XPO4, XPR1, XRCC2, XRCC4, XRN1, XYLT2, YAP1, YBX1, YEATS2, YIF1A, YIPF5, YIPF6, YJU2B, YME1L1, YPEL5, YTHDC1, YTHDF2, YY1, ZBTB17, ZBTB18, ZBTB35, ZBTB7A, ZBTB7B, ZC3H13, ZC3H18, ZC3H7A, ZCCHC9, ZCRB1, ZEB1, ZEB2, ZER1, ZFAND5, ZFAT, ZFP36L1, ZFP36L2, ZFPM1, ZFR, ZFX, ZMIZ1, ZMYND8, ZNF217, ZNF236, ZNF318, ZNF335, ZNF407, ZNF511, ZNF559, ZNF574, ZNF593, ZNF622, ZNF674, ZNF687, ZNF728, ZNF74, ZNF789, ZNF793, ZNFX1, ZNG1E, ZNHIT1, ZNHIT3, ZNHIT6, ZW10, ZWILCH, ZWINT
Column: 43018_2024_789_MOESM5_ESM.xlsx-Table_S16-Genes

Genes (1794): AAMP, AARS2, AASDHPPT, AATF, ABCF1, ABI1, ABT1, ACD, ACLY, ACO2, ACOX1, ACSL3, ACSL4, ACTB, ACTG1, ACTR10, ACTR1A, ACTR3, ADAR, ADAT2, ADAT3, ADNP, ADRM1, ADSL, ADSS2, AFDN, AGPAT1, AHCY, AHCYL1, AHR, AIFM1, AJUBA, AK2, AK6, AKIRIN2, AKT1, AKT2, ALAD, ALAS1, ALG1, ALG12, ALG3, ALG5, ALG6, ALG8, ALG9, ALYREF, AMBRA1, AMD1, ANAPC15, ANKH, ANKHD1, ANKRD11, ANKRD17, ANKRD36B, ANKRD49, ANLN, AP1M1, AP2M1, AP2S1, APC, APEX2, ARF1, ARF4, ARF6, ARFRP1, ARGLU1, ARHGAP11A, ARHGAP29, ARHGAP45, ARHGEF7, ARID2, ARMC5, ARPC2, ARPC3, ARPC4, ASCL1, ASF1B, ASH1L, ASH2L, ATF7IP, ATG2A, ATG4B, ATIC, ATL2, ATM, ATP1A1, ATP1B3, ATP2B1, ATP2C1, ATP5F1A, ATP5F1B, ATP5F1C, ATP5F1D, ATP5F1E, ATP5ME, ATP5MF, ATP5MG, ATP5PB, ATP5PD, ATP5PF, ATP5PO, ATP6V0A2, ATP6V0D1, ATP6V0E1, ATP6V1C1, ATP6V1D, ATP6V1H, ATRIP, ATRN, ATRX, ATXN10, ATXN2L, AUNIP, AUP1, AXIN1, AZIN1, B3GALT6, B3GAT3, B3GNT2, B3GNT5, BAG6, BBS1, BCAR1, BCAS2, BCCIP, BCL10, BCL11B, BCL2, BCL2L1, BCL2L2, BCL6, BCS1L, BDP1, BECN1, BET1, BICDL2, BIRC2, BIRC6, BLM, BNIP1, BPTF, BRAF, BRAP, BRAT1, BRCA1, BRCA2, BRD2, BRD7, BRD9, BRIP1, BRK1, BRPF1, BTAF1, BTF3, BUD13, C17orf58, C18orf21, C19orf25, C19orf53, C1D, C3orf38, C8orf76, CAB39, CAD, CALM2, CALML6, CALR, CAND1, CAP1, CAPRIN1, CARM1, CARNS1, CASC3, CBFB, CCDC107, CCDC12, CCDC142, CCDC174, CCDC22, CCDC51, CCDC6, CCDC86, CCM2, CCNB1, CCNC, CCND1, CCND2, CCND3, CCNE1, CCNK, CCNL1, CCNT1, CCNT2, CCP110, CD151, CD19, CD2BP2, CD79B, CDAN1, CDC25B, CDC26, CDC40, CDC42, CDC50A, CDCA3, CDCA5, CDH2, CDIN1, CDIPT, CDK13, CDK2, CDK4, CDK6, CDK8, CDS2, CDX2, CEBPA, CEBPB, CENPA, CENPE, CENPF, CENPH, CENPI, CENPO, CENPP, CENPS, CENPT, CENPU, CEP120, CEP135, CEP152, CEP192, CEP295, CEP350, CEP43, CEP55, CEP97, CEPT1, CERS2, CERT1, CFAP20, CFDP1, CFL1, CFLAR, CHCHD3, CHD1, CHD8, CHKA, CHMP3, CHMP4B, CHMP5, CHMP7, CHORDC1, CHTF8, CHUK, CIART, CIC, CIRSR, CIT, CITED2, CKAP2L, CKS1B, CLASRP, CLPB, CLSPN, CMIP, CMPK1, CNEP1R1, CNOT1, CNOT11, CNOT7, CNOT9, CNPY2, COA5, COASY, COG1, COG3, COG4, COG7, COG8, COMMD2, COMMD3, COMMD8, COP1, COPE, COPG1, COPS7A, COQ4, COX10, COX14, COX4I1, COX5B, COX6A1, COX6B1, COX6C, COX7B, CPAP, CPD, CPNE5, CPT1A, CRB3, CREB1, CRK, CRKL, CRLS1, CRTC2, CRTC3, CSDE1, CSH2, CSNK1A1, CSNK2A1, CSTF2, CTAGE15, CTC1, CTDNEP1, CTNNA1, CTNNB1, CTNNBL1, CTNND1, CTPS1, CTR9, CTSK, CTTN, CTU2, CUL2, CUL4B, CWC25, CWF19L2, CXXC1, CYB561A3, CYB5B, CYB5R4, CYC1, DAP3, DARS2, DAXX, DBF4, DCLRE1B, DCPS, DCTN2, DCTN4, DDI2, DDRGK1, DDX19A, DDX20, DDX21, DDX27, DDX31, DDX39B, DDX3X, DDX46, DDX5, DDX52, DDX59, DENND4A, DENND4C, DERL2, DET1, DGCR8, DHFR, DHODH, DHRSX, DHX16, DHX29, DHX35, DHX38, DHX9, DIAPH3, DICER1, DIDO1, DIMT1, DIP2B, DLD, DLG5, DLST, DMAC1, DMXL1, DNAAF10, DNAJA3, DNAJB11, DNAJC11, DNAJC13, DNAJC19, DNAJC21, DNAJC9, DND1, DNM1L, DNM2, DNTTIP2, DOCK5, DOCK7, DOLPP1, DPF2, DPH6, DPM1, DPM2, DPM3, DPP9, DR1, DRAM2, DROSHA, DSCC1, DSN1, DUSP10, DUSP22, DUSP4, DYNC1LI1, DYNC1LI2, DYNLL1, DYNLT1, DYRK1A, E2F3, E4F1, EAF1, EARS2, EBF1, ECSIT, EDF1, EEFSEC, EFL1, EFR3A, EGFR, EGLN1, EIF1, EIF1AX, EIF2B5, EIF2S2, EIF3F, EIF3H, EIF3J, EIF4B, EIF4E2, EIF4G1, EIF4G2, EIF5A, EIPR1, ELAVL1, ELL, ELMO2, ELOA, ELOC, ELOVL1, ELP2, ELP4, EMC1, EMC2, EMC3, EMC4, EMC6, EMC7, ENO1, ENY2, EP300, EPC2, EPS15L1, ERAL1, ERBB2, ERBB3, ERCC3, ERCC4, ERCC6L, ERP44, ESCO2, ESR1, ETV6, EXO1, EXOC1, EXOC2, EXOC3, EXOC4, EXOC5, EXOC8, EXOSC1, EXOSC3, EXT1, EXT2, EXTL3, EZH2, FAAP24, FAF2, FAM117B, FAM32A, FAM50A, FANCF, FANCG, FANCI, FANCL, FANCM, FAR1, FARS2, FASN, FASTKD5, FBXL12, FBXO11, FBXO42, FBXO7, FBXW11, FCHO2, FDFT1, FDPS, FDX2, FDXR, FECH, FEN1, FERMT1, FERMT2, FGFR1, FH, FIBP, FIG4, FIP1L1, FIS1, FKBPL, FLCN, FLI1, FLII, FLT3LG, FLVCR1, FNDC3B, FNIP1, FNTA, FOSL1, FOXA1, FOXA2, FOXF1, FOXK1, FPGS, FSAF1, FTSJ3, FUBP1, FURIN, FUS, FXN, G6PD, GAB1, GAB2, GABARAP, GABPB1, GAK, GAL, GALE, GANAB, GAPVD1, GAR1, GART, GATA3, GATAD1, GATB, GATC, GCLC, GDI2, GEMIN4, GEMIN7, GEMIN8, GET1, GET3, GET4, GFER, GFI1, GFI1B, GFM1, GFPT1, GGNBP2, GGT1, GJC1, GLCE, GLE1, GLMN, GLRX3, GLS, GMNN, GMPPB, GMPS, GNB1, GNB1L, GNB2, GNG5, GNL1, GNPNAT1, GOLT1B, GPATCH1, GPATCH8, GPI, GPR61, GPS2, GPX4, GPX8, GRB2, GRHL2, GRK2, GRSF1, GSE1, GSTM4, GSTP1, GTF2A1, GTF2F1, GTF2F2, GTF2H1, GTF2H2, GTF2H2C, GTF2H5, GTF3C4, GTF3C5, GTF3C6, GTPBP10, GTSE1, H2AC13, H2AC14, H2AZ1, H2BC15, H3C11, H3C2, H4C1, HAND2, HAPLN2, HAPSTR1, HARS2, HAUS3, HAUS4, HAUS8, HBS1L, HCFC1R1, HDAC2, HEATR3, HECTD1, HEMK2, HERPUD1, HGS, HIF1AN, HIKESHI, HJV, HMGA2, HMGCR, HMGCS1, HMGXB3, HNF1A, HNF1B, HNRNPL, HNRNPM, HS2ST1, HSCB, HSD17B10, HSD17B12, HSD17B4, HSF1, HSP90B1, HSPA13, HSPA14, HSPA8, HTRA2, HTT, HUS1, HYCC2, IARS2, ICE1, ICE2, IDH3A, IER3IP1, IGF1R, IGF2BP1, IGHMBP2, IHO1, IKBKB, IKBKG, IKZF1, IKZF3, ILK, IMPDH2, ING3, INO80B, INPP5K, INS, INTS10, INTS12, INTS2, INTS6, INTS8, IPO5, IPO9, IPPK, IQGAP1, IREB2, IRF2, IRF2BP2, IRF4, IRF8, IRS1, IRS2, IRS4, ISCA2, ISG20L2, ISL1, IST1, ITGA3, ITGAV, ITGB1, ITGB3, ITGB5, ITPK1, ITSN2, IWS1, JTB, JUN, JUNB, KANSL2, KAT14, KAT6A, KATNA1, KATNB1, KBTBD2, KCMF1, KCNK5, KCTD10, KDM5C, KDM8, KDSR, KIDINS220, KIF15, KIF18A, KIF18B, KIF22, KLF5, KLF6, KMT2A, KMT2C, KMT2D, KNL1, KNTC1, KRAS, LAMTOR1, LAMTOR3, LAMTOR4, LARS2, LASP1, LATS2, LCMT1, LCN6, LCN8, LDB1, LDLRAP1, LEMD2, LENG1, LENG8, LIAS, LIG3, LIG4, LIMS1, LIN28B, LIN54, LIPT1, LMNA, LMO2, LPA, LPAR1, LRP8, LRRC37A2, LSM5, LTV1, LYL1, MAD2L1, MAD2L1BP, MAEA, MAFF, MAGOH, MAN1A2, MANF, MAP2K1, MAP2K2, MAP3K7, MAPK1, MAPK14, MAPKAP1, MARCHF5, MARCHF6, MARK2, MAT2A, MAU2, MAX, MBD2, MBD3, MBNL1, MBTPS1, MBTPS2, MCL1, MCM10, MCMBP, MCPH1, MCRS1, MCTS1, MDC1, MDM2, MDM4, MECOM, MED1, MED10, MED12, MED13, MED13L, MED14, MED15, MED16, MED18, MED19, MED20, MED21, MED23, MED24, MED25, MED27, MED28, MED31, MED7, MED9, MEF2B, MEF2C, MEF2D, MEN1, MEPCE, MET, METAP1, METAP2, METTL1, METTL14, METTL17, METTL23, METTL3, MFN2, MGAT2, MGRN1, MIB1, MICOS10, MIMS1, MIOS, MIPEP, MIS12, MITF, MKLN1, MLLT1, MLST8, MMGT1, MNT, MOB4, MON2, MPDU1, MPHOSPH8, MPI, MPRIP, MRE11, MRM2, MRM3, MRPL12, MRPL13, MRPL14, MRPL15, MRPL16, MRPL17, MRPL18, MRPL23, MRPL24, MRPL28, MRPL30, MRPL32, MRPL33, MRPL34, MRPL37, MRPL38, MRPL39, MRPL4, MRPL40, MRPL44, MRPL47, MRPL48, MRPL53, MRPL54, MRPL55, MRPL57, MRPL58, MRPL9, MRPS11, MRPS12, MRPS14, MRPS17, MRPS18B, MRPS18C, MRPS2, MRPS23, MRPS24, MRPS25, MRPS27, MRPS28, MRPS30, MRPS31, MRPS35, MRPS5, MRPS6, MRPS7, MSI2, MSL1, MSL3, MSN, MSTO1, MTA2, MTERF3, MTERF4, MTF1, MTFMT, MTG2, MTHFD1, MTMR6, MTMR9, MTPAP, MTSS1, MVD, MVK, MYB, MYBBP1A, MYBL2, MYBPC3, MYCN, MYEOV, MYH9, MYL12A, MYO10, MYO1H, MYO9B, MYOD1, MZT1, MZT2A, NAA20, NAA25, NAA35, NAA40, NABP2, NAF1, NAMPT, NAPA, NAPG, NARS2, NAV2, NBAS, NBEAL1, NBN, NCAPD3, NCAPG2, NCAPH2, NCDN, NCKAP1, NCKAP1L, NCLN, NCOA4, NCOA6, NDC1, NDE1, NDUFA1, NDUFA10, NDUFA11, NDUFA6, NDUFA8, NDUFAB1, NDUFAF1, NDUFAF4, NDUFAF5, NDUFB10, NDUFB11, NDUFB2, NDUFB3, NDUFB4, NDUFB5, NDUFB6, NDUFB7, NDUFB8, NDUFB9, NDUFC1, NDUFC2, NDUFS2, NDUFS5, NDUFS8, NDUFV1, NDUFV2, NEDD9, NEK1, NELFA, NEUROD1, NF2, NFE2L2, NFIB, NFKB1, NFKB2, NGDN, NGLY1, NHLRC2, NIBAN2, NIPBL, NKAPD1, NME6, NMNAT1, NMT1, NOC2L, NOL7, NOL8, NOLC1, NOM1, NONO, NOP9, NOPCHAP1, NPAS4, NPAT, NPC1, NPM1, NR2C2AP, NRBP1, NRDC, NRP2, NSL1, NSMCE1, NSMCE2, NSMCE3, NSMCE4A, NSRP1, NSUN5, NUBP1, NUCLEOLIN, NUDCD3, NUDT8, NUMA1, NUP107, NUP153, NUP155, NUP160, NUP42, NUP50, NUP58, NXT1, ODR4, OGA, OGDH, OR2T33, OR4M2, OR5AU1, ORC1, ORC2, ORC4, ORC5, OS9, OSBP, OSBPL9, OST4, OSTC, OXSM, OXSR1, P2RX2, P2RY6, PABIR1, PABPC1, PACS1, PAICS, PAK2, PAK4, PAPOLA, PAQR4, PARD3, PARD6B, PARN, PAX3, PAX5, PAX8, PBRM1, PC, PCM1, PCNT, PCNX3, PCYT1A, PDCD5, PDCD6, PDCD6IP, PDCL, PDCL3, PDE12, PDGFRA, PDGFRB, PDS5A, PDS5B, PEA15, PEDS1, PELO, PEX12, PEX13, PEX19, PEX26, PEX6, PFAS, PFDN1, PFDN4, PFDN5, PFN1, PGAM1, PGD, PGM3, PHACTR4, PHF2, PHOX2A, PI4KB, PIAS4, PICALM, PIGH, PIGW, PIK3C3, PIK3CA, PIK3CB, PIK3CD, PIK3R1, PIK3R2, PILRA, PIM2, PINX1, PITRM1, PKD1, PKM, PKMYT1, PKN2, PKNOX1, PMM2, PMVK, PNKP, PNPT1, POLD4, POLE4, POLR1E, POLR1G, POLR1H, POLR3D, POLRMT, POMP, POP1, POP4, POP7, POT1, POU2AF1, PPA1, PPA2, PPARG, PPAT, PPCDC, PPCS, PPIE, PPIL1, PPIL2, PPIP5K2, PPM1D, PPM1G, PPM1J, PPME1, PPP1CA, PPP1CB, PPP1CC, PPP1R12A, PPP1R15B, PPP1R7, PPP2CA, PPP2R1A, PPP2R2A, PPP2R3C, PPP2R5C, PPP6C, PPP6R3, PQBP1, PRAMEF20, PRDM1, PRDM10, PRDX1, PRELID3B, PREX1, PRKAR1A, PRKCI, PRKRA, PRKRIP1, PRP4K, PRPF18, PRPF39, PRPS1, PRR12, PRRC2C, PSMB1, PSMB5, PSMB7, PSMC1, PSMC4, PSME3, PSMG1, PSMG2, PSTK, PTAR1, PTBP1, PTCD1, PTCD3, PTDSS1, PTGES3, PTK2, PTMA, PTP4A1, PTP4A2, PTPA, PTPMT1, PTPN1, PTPN11, PTPN23, PWP1, PXN, PYROXD1, QKI, QRICH1, QRSL1, RAB10, RAB1A, RAB21, RAB35, RAB6A, RAB7A, RABGEF1, RABIF, RAC1, RAD1, RAD23B, RAD50, RAD51, RAD51B, RAD9A, RAF1, RANBP3, RANBP9, RAPGEF1, RAPGEF6, RAPGEFL1, RAPH1, RARS2, RASGRP2, RB1CC1, RBBP7, RBBP8, RBFA, RBIS, RBM10, RBM15, RBM18, RBM27, RBM33, RBM34, RBM38, RBM4, RBM42, RBM47, RBM4B, RBM5, RBMX, RBPJ, RBSN, RBX1, RCL1, RCOR1, RDM1, RELA, RELB, RER1, REST, REV3L, REXO2, RFC1, RFC4, RFK, RGP1, RHEB, RHOA, RHOC, RIC1, RIC8A, RICTOR, RIMBP3, RINT1, RMI1, RMND1, RMND5A, RNASEH2A, RNASEH2B, RNASEH2C, RNF139, RNF146, RNF168, RNF20, RNF25, RNF31, RNF4, RNF8, ROCK1, RPAP3, RPF1, RPIA, RPL22, RPL22L1, RPL28, RPL30, RPL35A, RPL36A, RPL36AL, RPL39, RPN2, RPP25L, RPP38, RPRD1B, RPRD2, RPS19BP1, RPS21, RPS5, RPS6KA3, RPUSD4, RRAGA, RRAGC, RRP1, RRP7A, RRP9, RSU1, RTEL1, RTF2, RTL8B, RTRAF, RTTN, RUNX1, RXRA, S100A2, SACK1H, SAFB, SAMD4B, SAMM50, SAR1A, SARS2, SATB2, SBNO2, SCAF8, SCAP, SCD, SCNM1, SCO1, SDAD1, SDC1, SDHA, SDHB, SDHC, SEC16A, SEC23B, SEC23IP, SEC61B, SEC61G, SEC62, SEC63, SECISBP2, SEPHS2, SEPSECS, SETD1A, SETD1B, SETD5, SETDB1, SF3B6, SFSWAP, SGF29, SGO1, SH3GL1, SHOC2, SIN3A, SIPA1, SIVA1, SKA1, SKA3, SKIC2, SKIC3, SKP2, SLBP, SLC16A1, SLC19A1, SLC20A1, SLC25A19, SLC25A26, SLC25A28, SLC25A3, SLC2A1, SLC30A9, SLC33A1, SLC35B1, SLC35B2, SLC38A2, SLC39A1, SLC3A2, SLC4A7, SLC5A3, SLC7A1, SLC7A5, SLF1, SMAD7, SMARCA2, SMARCA4, SMARCA5, SMARCAL1, SMARCB1, SMARCD1, SMARCD2, SMARCE1, SMC5, SMC6, SMCHD1, SMG7, SMPD4, SNAI2, SNAP23, SNRNP40, SNRNP48, SNRPA, SNRPB2, SNUPN, SNX17, SOCS3, SOD2, SOS1, SOX10, SOX2, SOX9, SP1, SPATA31A6, SPDEF, SPI1, SPICE1, SPINT2, SPRR2G, SPRTN, SPTLC2, SPTSSA, SQLE, SQSTM1, SRC, SRCAP, SRD5A3, SREBF1, SREK1, SRF, SRFBP1, SRM, SRP19, SRP9, SRPK1, SRPRA, SRPRB, SRRM2, SRRT, SRSF4, SSB, SSH2, SSR2, STAG1, STAG2, STAMBP, STAT3, STAT5B, STEAP3, STEEP1, STIL, STK11, STMN1, STN1, STRAP, STRIP1, STT3A, STX18, STX4, STXBP3, SUB1, SUCLG1, SUCO, SUDS3, SUGP1, SUGT1, SUPT20H, SUPT3H, SUPT4H1, SUPT7L, SURF4, SURF6, SYK, SYT12, SYVN1, TACC3, TADA1, TADA2B, TAF1, TAF10, TAF1A, TAF1B, TAF1D, TAF2, TAF3, TAF4, TAF5L, TAF6L, TAF8, TAPT1, TASOR2, TBC1D10B, TBCA, TBCE, TBL1XR1, TBP, TBX10, TBX2, TCF12, TCF3, TCF7L2, TCOF1, TDP2, TEAD1, TEAD3, TECR, TEDC1, TEDC2, TEN1, TERF1, TESMIN, TEX10, TFAP2A, TFAP2B, TFAP2C, TFAP4, TFDP1, TFIP11, TFRC, TGFBRAP1, TGIF1, TGS1, THAP1, THAP11, THAP3, THOC5, TIAL1, TIMM17A, TIMM22, TIMM23, TIMM29, TIMM9, TIMMDC1, TIPARP, TIPIN, TKT, TLK2, TLN1, TM2D2, TM9SF3, TMED10, TMED2, TMEM147, TMEM161B, TMEM165, TMEM242, TMEM278, TMEM41B, TMX2, TNFAIP3, TNFRSF12A, TNPO1, TNS3, TOE1, TOMM70, TOP1, TOP1MT, TOPBP1, TP53, TP53BP1, TP53BP2, TP53RK, TP63, TPI1, TPK1, TPRKB, TRA2B, TRAF2, TRAF7, TRAPPC13, TRAPPC2L, TRIM33, TRIM37, TRIO, TRIP13, TRIR, TRIT1, TRMT10C, TRMT5, TRMT6, TRMT61A, TRNAU1AP, TRPM7, TRPS1, TSC1, TSC2, TSEN2, TSEN34, TSG101, TSLIG2, TSLIG3B, TSPAN31, TSR3, TTC4, TTC7A, TTF1, TTF2, TTI2, TTK, TUBA1B, TUBA1C, TUBB2A, TUBB4B, TUBD1, TUBE1, TUBGCP6, TWNK, TXNDC17, TXNRD1, TYMS, UAP1, UBA5, UBA52, UBA6, UBALD1, UBALD2, UBAP1, UBC, UBE2C, UBE2D3, UBE2G2, UBE2H, UBE2J1, UBE2K, UBE2N, UBE2O, UBE2Q1, UBE2S, UBE2T, UBE2Z, UBE3A, UBIAD1, UBQLN1, UBR4, UFC1, UFL1, UFM1, UFSP2, UGCG, UMPS, UNC50, UPK1A, UQCR10, UQCRB, UQCRC1, UQCRC2, UQCRFS1, URB2, UROD, UROS, USE1, USP1, USP14, USP37, USP38, USP39, USP7, USP8, USP9X, UTP11, UTP14A, UTP18, UTP23, UTP25, UVRAG, UXS1, VAC14, VAPA, VARS2, VBP1, VCF2, VCL, VCPIP1, VDAC1, VEZT, VHL, VIRMA, VMA21, VMA22, VMP1, VPS16, VPS18, VPS26A, VPS33A, VPS36, VPS37A, VPS39, VPS45, VPS4A, VPS4B, VPS50, VPS52, VPS53, VPS54, VPS8, VRK1, WAC, WAPL, WARS2, WASHC3, WASHC4, WASHC5, WASL, WDR1, WDR24, WDR25, WDR26, WDR33, WDR4, WDR44, WDR46, WDR48, WDR59, WDR7, WDR70, WDR73, WDR83, WDR89, WNK1, WRN, WSB1, WSB2, WTAP, WWTR1, XPR1, XRCC2, XRCC4, XRN1, XYLT2, YAP1, YBX1, YEATS2, YIF1A, YIPF6, YJU2B, YME1L1, YPEL5, YTHDC1, YTHDF2, YY1, ZBTB17, ZBTB18, ZBTB35, ZBTB7A, ZBTB7B, ZC3H13, ZC3H18, ZC3H7A, ZCCHC9, ZCRB1, ZEB1, ZEB2, ZFAT, ZFP36L1, ZFP36L2, ZFPM1, ZFR, ZFX, ZMYND8, ZNF217, ZNF236, ZNF318, ZNF335, ZNF407, ZNF511, ZNF559, ZNF574, ZNF593, ZNF622, ZNF687, ZNF728, ZNF74, ZNF789, ZNF793, ZNFX1, ZNG1E, ZNHIT1, ZNHIT3, ZNHIT6, ZW10, ZWILCH, ZWINT
Column: 43018_2024_789_MOESM6_ESM.xlsx-Figure_1H-Models

Paper: PMC11358024 (part 3 of 5)
